Source: Rummagene, which extracts columns of genes from supplementary tables. Genes are given as human symbols even where the study used another organism, and not in the table's order.

Genes (104): EGR2 ZHX3 SEBOX BATF HOXC13 CCNE1 PRDM13 BTG1 ZNF112 MXD1 ELK4 RUNX1 LCORL TLX1 BHLHE22 ELK1 GRHL2 SMARCD1 TCF23 SALL4 TRIP13 ASCL2 HSF2BP GATA1 FOXS1 NEUROG3 IKZF1 BNC2 GLI1 NFE2 NKX3-1 FOXO3 TBX2 FOXP3 OTP RFX4 TLR2 PRDM1 POU2F2 RBFOX2 MMS19 PYHIN1 TBX15 E2F7 RBBP4 MAZ GRHL1 FOS CREM DCC KCNN4 BCL11B BMAL1 NEUROG1 BCL6B ARID3C E2F1 ZFP82 BATF2 TOX4 LHX8 HOXA2 SOX10 TMF1 REL EMX1 RBL1 CREB3L4 KLF17 TRIP11 GMEB1 IRX2 BAZ2B PRDM16 NFKBIE EGR1 ARID5A HOXD4 HMGN2 DLX2 SMARCA4 CDKN2A PRKCB HIC2 TRIM58 CENPN TGIF2 ZBTB16 MXI1 TCFL5 DBP AGO2 PRRX2 VDR CARM1 MRTFA POU2AF1 FOXA3 EN2 RIPK3 PPARGC1A ZBTB42 HOXB9 ELF4
Column: 41598_2017_7981_MOESM3_ESM.xlsx-Sheet1-Unnamed_6
Caption: (6,579 genes) between two different conditions were calculated for each time point (Suppl. Fig. **S2**)  ’Supplementary Dataset File 2

Paper: PMC5548763
